Source: Rummagene, which extracts columns of genes from supplementary tables. Genes are given as human symbols even where the study used another organism, and not in the table's order.

Genes (5): SYK, LYN, VAV1, GAPDH, PTPN6
Column: srep18764.nxml--Gene
Caption: normalize mRNA levels. All experiments were repeated three times. Primer sequences are listed in **Table 4**  Primers for Real Time PCRVAV1SYKLYNPTPN6GAPDH

Paper: PMC4705461
